Paper: PMC13626482 (part 5 of 5)
Source: Rummagene, which extracts columns of genes from supplementary tables. Genes are given as human symbols even where the study used another organism, and not in the table's order.

Column: JEV2-15-e70353-s005.xlsx-Supplementary_Data_-_Table_ST4-T-cells_1787
Genes (1579): A2M, ABCB1, ABCD2, ABCG2, ABHD15, ABHD17A, ABI3, ABLIM1, ABTB3, ACAP1, ACER1, ACKR3, ACP5, ACSL6, ACTA2, ACTG2, ACVR1, ADA, ADAM10, ADAM12, ADAM23, ADAM8, ADAMTS1, ADCY7, ADGRE5, ADGRG1, ADGRG3, ADGRG5, ADIRF, ADORA2A, ADTRP, AFAP1, AFAP1L2, AGAP1, AGAP2, AGFG2, AGK, AGMAT, AHR, AIP, AK5, AKAP5, AKNA, AKR1C3, ALKBH6, ALOX5AP, ALX3, AMIGO1, AMIGO3, ANAPC1, ANKRD44, ANKRD49, ANKRD55, ANO9, ANP32A, ANXA2, ANXA2R, AOAH, APBA2, APBA3, APBB1, APBB1IP, APMAP, APOBEC3C, APOBEC3D, APOBEC3F, APOBEC3G, APOBEC3H, APOBR, APOL3, APOL6, AQP3, ARHGAP15, ARHGAP25, ARHGAP30, ARHGAP4, ARHGAP45, ARHGAP9, ARHGDIB, ARHGEF1, ARHGEF3, ARHGEF4, ARK2C, ARL4C, ARL5C, ARMH1, ARPC4-TTLL3, ARSG, ASB13, ASB16, ASB2, ASNS, ASPM, ASPRV1, ASTL, ATG9B, ATIC, ATM, ATP8B2, ATXN7, AURKB, AXIN1, B2M, B3GALT2, B3GAT1, BAG3, BATF, BATF3, BCAS1, BCL11B, BCL2, BCL6, BEX2, BEX3, BEX5, BFSP1, BFSP2, BICDL1, BIN1, BIN2, BIRC3, BIRC5, BLOC1S4, BMERB1, BMF, BMP4, BNC2, BOK, BOLL, BORCS5, BORCS6, BRAF, BTG3, BTN3A1, BTN3A2, BTN3A3, C10orf67, C11orf21, C12orf43, C12orf75, C16orf54, C1orf162, C1orf21, C1orf56, C20orf204, C3orf18, C5orf34, C6orf52, CA6, CACNA2D4, CACNB3, CADM1, CALCB, CALHM1, CAMK2N1, CAMK4, CAPN12, CAPN5, CARD11, CARMIL2, CASP10, CASP4, CASP8, CASS4, CATSPER1, CBL, CBLB, CBR3, CCAR2, CCDC141, CCDC146, CCDC167, CCDC28B, CCDC57, CCDC69, CCDC88B, CCDC88C, CCL1, CCL17, CCL19, CCL20, CCL22, CCL3, CCL4, CCL4L2, CCL5, CCNA2, CCNB1, CCNB2, CCND3, CCNE2, CCNH, CCR1, CCR10, CCR2, CCR3, CCR4, CCR5, CCR6, CCR7, CCR8, CCR9, CCT8, CD101, CD160, CD163L1, CD1A, CD1B, CD1C, CD1E, CD2, CD200, CD200R1, CD226, CD244, CD247, CD248, CD27, CD28, CD300A, CD37, CD38, CD3D, CD3E, CD3G, CD4, CD40LG, CD44, CD48, CD5, CD52, CD53, CD6, CD69, CD7, CD70, CD72, CD80, CD81, CD82, CD84, CD8A, CD8B, CD8B2, CD96, CDC20, CDC25B, CDC42SE1, CDC42SE2, CDC6, CDCA3, CDCA5, CDCA7, CDK1, CDK20, CDKN2A, CDKN2D, CDKN3, CDO1, CDPF1, CDR2, CELA1, CEMIP2, CENPA, CENPF, CENPM, CEP128, CEP250, CEP55, CEP70, CEP72, CEP78, CERK, CFAP95, CFAP97D2, CFH, CHD4, CHD7, CHDH, CHEK1, CHI3L2, CHMP4A, CHMP7, CHN1, CHODL, CHRNE, CHST12, CHST2, CHST7, CIART, CIMAP2, CISH, CLEC2B, CLEC2D, CLIC3, CLIC5, CLINT1, CMC1, CMKLR1, CNGB1, CNN2, CNN3, CNOT6L, COL13A1, COL6A2, COLQ, CORO1A, CORO2A, CPA5, CPEB1, CPNE7, CRB3, CREM, CRIP2, CRLF3, CRTAM, CRTC3, CRYBA4, CRYGN, CSF2, CSGALNACT1, CST7, CSTF2T, CTCF, CTDSP1, CTLA4, CTNNAL1, CTSV, CTSW, CX3CR1, CXCL11, CXCR1, CXCR2, CXCR3, CXCR4, CXCR5, CXCR6, CXXC5, CYB561D1, CYBA, CYP27B1, CYP2E1, CYP2J2, CYP2U1, CYP4F22, CYP4F8, CYSLTR2, CYTH3, CYTH4, CYTIP, CYTL1, D2HGDH, DAB1, DBN1, DBNDD2, DCK, DCP1B, DDX23, DEF6, DEFA1, DEFA1B, DEFA3, DEFA4, DENND1C, DENND2D, DEPDC1B, DGKA, DGKK, DGKZ, DHDH, DHRS3, DIAPH1, DIP2A, DKK3, DLGAP5, DLL3, DMKN, DMTN, DNAAF1, DNM3, DNTT, DOCK11, DOCK2, DOCK8, DOCK9, DOK2, DOP1B, DPEP2, DPP4, DRAXIN, DRC11, DRC2, DSC1, DTHD1, DTL, DTX3, DUSP16, DUSP2, DUSP4, DYNLT2B, ECRG4, EDA, EDAR, EEPD1, EFEMP2, EFHD2, EFNA1, EFNA5, EGR1, EID2B, EIF4E3, ELAPOR2, ELF1, ELMO2, ELOVL4, ELOVL6, EMB, ENO2, ENPP1, ENPP5, ENTPD1, EOMES, EP400, EPG5, EPHA1, EPHA4, EPHX2, EPHX4, EPSTI1, ERAP2, ERBB2, ERCC5, ERN1, ESAM, ESCO2, ESYT1, ETS1, ETV7, EVA1C, EVI2A, EVI2B, EVL, EXO5, EXOG, EXOSC1, F2R, F5, F8A1, F8A3, FAAH2, FADS3, FAHD2B, FAIM2, FAM107B, FAM110A, FAM149A, FAM153A, FAM167B, FAM171A1, FAM174B, FAM241B, FAM43A, FANK1, FAS, FASLG, FBLN2, FBLN5, FBLN7, FBXO15, FBXO32, FBXO6, FCER1G, FCGR3A, FCGR3B, FCHO1, FCHSD1, FCMR, FCRL3, FCRL6, FCRLB, FERMT3, FEZ1, FGD3, FGFBP2, FGR, FHIT, FHL1, FHL2, FHL3, FKBP11, FKBP1B, FLI1, FLT3LG, FLT4, FMNL1, FOLR1, FOXB1, FOXP3, FRMD1, FSD1, FUT7, FUT8, FXYD1, FXYD2, FXYD5, FXYD7, FYB1, FYN, FZD3, GAB3, GABARAPL1, GABRG2, GADD45A, GAGE12G, GAGE2E, GAL3ST2, GAL3ST4, GALM, GART, GATA3, GBP5, GCK, GCNA, GCNT4, GCOM1, GCSAM, GDI1, GDPD3, GDPD5, GEM, GFI1, GFOD1, GFPT2, GIMAP1, GIMAP1-GIMAP5, GIMAP2, GIMAP4, GIMAP5, GIMAP6, GIMAP7, GINS2, GJB6, GK5, GLB1L2, GLB1L3, GLCCI1, GLCE, GLIPR2, GLS2, GMFG, GMIP, GNAL, GNG2, GNG8, GNGT2, GNLY, GNPTAB, GOLGA8M, GOLGA8N, GOLGA8O, GOLGA8Q, GOLGA8R, GOLM1, GP5, GPA33, GPC3, GPKOW, GPR132, GPR137C, GPR141, GPR146, GPR15, GPR150, GPR171, GPR174, GPR18, GPR19, GPR25, GPR42, GPR55, GPR65, GPR68, GPR82, GPRASP2, GPRC5B, GPRIN3, GPSM2, GPSM3, GRAMD2B, GRAP, GRAP2, GRK2, GRK6, GSAP, GSC, GSTM3, GTF3A, GTF3C1, GTSF1L, GZMA, GZMB, GZMH, GZMK, GZMM, H1-1, H1-5, H2AC11, H2AC14, HABP4, HACD1, HAPLN3, HAVCR1, HAVCR2, HBQ1, HCLS1, HCRT, HCST, HDAC10, HEATR9, HELB, HELZ, HEMGN, HENMT1, HHAT, HIP1R, HJURP, HKDC1, HLA-A, HLA-B, HLA-C, HLA-DMB, HLA-DOA, HLA-E, HLA-F, HMGB2, HMGN4, HMMR, HOOK1, HOPX, HOXB2, HOXB4, HOXC5, HPCAL4, HPGD, HPGDS, HS3ST3A1, HS3ST3B1, HSBP1L1, HSD11B1, HSD17B14, HSF5, HSH2D, HSPA12A, HSPA1A, HSPA2, HSPA6, HTR2B, HYKK, ICA1, ICAM2, ICAM3, ICOS, ID3, IFI27, IFIT3, IFITM1, IFITM2, IFNG, IFNL1, IFT140, IGF1R, IGF2R, IGFBP4, IKZF1, IKZF2, IKZF3, IKZF4, IL10, IL10RA, IL12RB1, IL12RB2, IL13, IL16, IL17A, IL17F, IL17RA, IL17RB, IL17REL, IL18R1, IL18RAP, IL1R1, IL1R2, IL2, IL21, IL21R, IL22, IL23A, IL23R, IL24, IL26, IL27RA, IL2RA, IL2RB, IL2RG, IL32, IL33R, IL4, IL4I1, IL5, IL6, IL6R, IL6ST, IL7R, IL9, IL9R, ING4, INPP4B, INPP5D, INTS15, IPCEF1, IRAG2, IRAK4, IRF3, IRF4, IRF9, IRGM, ISM1, ISYNA1, ITGA4, ITGA6, ITGAD, ITGAE, ITGAL, ITGAM, ITGAX, ITGB2, ITGB5, ITGB7, ITGB8, ITK, ITM2A, ITPKA, ITPRIPL1, IZUMO1R, JAK1, JAK3, JAKMIP1, JAKMIP2, JAM3, JAML, JMJD7-PLA2G4B, JUNB, KALRN, KANK1, KANK3, KCNA2, KCNA3, KCNAB2, KCNK12, KCTD10, KDF1, KDM5D, KIAA1671, KIF18A, KIF19, KIF20A, KIF21A, KIF21B, KIF23, KIF2C, KIFC1, KIR2DL1, KIR2DL3, KIR2DL4, KIR3DL1, KIR3DL2, KIR3DL3, KLF2, KLHDC4, KLHDC7B, KLHL25, KLHL32, KLRB1, KLRC1, KLRC2, KLRC3, KLRC4, KLRD1, KLRF1, KLRF2, KLRG1, KLRK1, KPNA4, KRT1, KRT2, KRT73, KRT86, KRT9, KRTAP12-3, KRTAP16-1, KRTCAP3, LAG3, LAIR1, LAIR2, LAMP3, LAPTM4B, LAPTM5, LASP1NB, LAT, LAT2, LAX1, LAYN, LBH, LCK, LCP1, LCP2, LDLRAP1, LEF1, LEPROTL1, LGALS3, LGALS3BP, LGALS9B, LGR6, LIM2, LIMD2, LIME1, LIMS2, LIMS3, LINS1, LIPC, LLGL1, LLGL2, LMCD1, LMNA, LMO7, LNP1, LNPEP, LONRF3, LOXL1, LPAR5, LPIN2, LPXN, LRFN1, LRIG1, LRRC32, LRRC37B, LRRC8C, LRRN3, LSP1, LTA, LTB, LTBR, LTK, LY75, LY9, LYAR, LYPD3, MAF, MAFF, MAGED4B, MAL, MAN1C1, MAP3K8, MAP4K1, MAP4K2, MAPK1, MARCHF6, MARCHF9, MAST1, MATK, MATN2, MB21D2, MBD2, MCF2L2, MCM3, MCOLN2, MCTP2, MCUB, ME1, MED15, MEI1, MELK, MEOX1, MEST, METTL18, METTL24, METTL27, MFGE8, MFNG, MIB2, MICB, MID2, MITD1, MKI67, MKRN3, MLF1, MLLT3, MLLT6, MMP23B, MMP28, MND1, MOB3A, MORC2, MPPE1, MPPED2, MPRIP, MPZL3, MRPL10, MS4A15, MSC, MSN, MT1E, MT1F, MT3, MTA3, MTERF4, MTHFD1L, MTRFR, MTUS1, MUC1, MVB12B, MX2, MXRA8, MYB, MYBL1, MYL6B, MYO1F, MYO1G, MYO6, MYOM2, MYZAP, N4BP2, N4BP3, NABP1, NAP1L3, NBPF15, NCALD, NCAM1, NCAPH, NCK1, NCKAP1L, NCR1, NCR2, NCR3, NDC1, NDC80, NDE1, NDFIP2, NEDD4L, NEFL, NEIL1, NELL2, NEMP2, NET1, NEU3, NFATC2, NFATC3, NFKB1, NKG7, NLRC3, NLRC5, NLRP6, NME8, NMRK1, NMT2, NMU, NMUR1, NOG, NONO, NOP53, NOS3, NOSIP, NOTCH3, NPDC1, NPFFR2, NPRL2, NR1D1, NR2C2, NR3C1, NR3C2, NR4A1, NR4A2, NRCAM, NRN1, NRROS, NSG1, NSMAF, NT5E, NTN4, NUDT11, NUF2, NUGGC, NUMBL, NUP210, NUPR2, NUSAP1, OAS2, OASL, OCM, OGN, OLFM2, OR10G3, OR4D1, ORAI1, OSBPL5, OVCA2, OXNAD1, P2RX7, P2RY10, P2RY11, P2RY8, P3H4, PADI4, PADI6, PAFAH2, PAG1, PAGE5, PAICS, PAK3, PAK6, PANK4, PARP10, PARP15, PARP8, PARVA, PARVG, PASK, PATL2, PBX4, PBXIP1, PCBP4, PCED1B, PCLAF, PCNA, PCNT, PCSK1N, PCSK5, PCSK7, PCYOX1L, PDCD1, PDE2A, PDE3B, PDE4B, PDE7A, PDE9A, PDGFB, PDGFD, PDK1, PDZD4, PGLYRP2, PHF11, PHF19, PHGDH, PHLDA1, PHLDA2, PHLPP1, PI16, PIF1, PIK3AP1, PIK3CD, PIK3CG, PIK3IP1, PIK3R3, PIK3R5, PILRB, PITPNM2, PKIA, PKMYT1, PKN1, PLAAT3, PLAAT4, PLAC8, PLCB2, PLCG1, PLCL1, PLCXD2, PLD6, PLEK, PLEK2, PLEKHA1, PLEKHA5, PLEKHA7, PLEKHB1, PLEKHF1, PLEKHG3, PLK1, PLLP, PLOD3, PLPP2, PLS1, PM20D1, PMCH, PNPLA7, POC1B-GALNT4, PODN, POFUT4, POGLUT2, POLR3GL, POTEF, PPARG, PPIAL4G, PPM1M, PPP1R18, PPP1R2C, PPP1R3F, PPP2R2B, PPP2R5C, PPT2, PRDM1, PREX1, PRF1, PRG4, PRKCH, PRKCQ, PRKX, PRMT2, PRR5, PRSS16, PRSS2, PRSS23, PRSS35, PSAT1, PSD4, PSMB10, PSMB11, PSMB8, PSMB9, PSME1, PSTPIP1, PTCH1, PTCRA, PTGDR, PTGDR2, PTGDS, PTGER2, PTGER4, PTPN18, PTPN22, PTPN4, PTPN6, PTPN7, PTPRC, PTPRCAP, PTPRM, PTTG1, PVRIG, PXDC1, PYCR1, PYGO2, PYHIN1, PZP, RAB19, RAB25, RAB27B, RAB29, RAB33A, RAB37, RAB39B, RAB42, RAB43, RAB6B, RAC2, RAD54B, RAD54L, RADX, RAG1, RAG2, RAI2, RALGDS, RAPGEF6, RARG, RASA3, RASAL3, RASGEF1A, RASGRF2, RASGRP1, RASGRP2, RASSF1, RASSF5, RBL2, RBM11, RCAN2, RCAN3, RCBTB2, RCN3, RCSD1, RDM1, REG4, RESF1, RETREG1, RFC3, RGCC, RGL4, RGMB, RGPD2, RGS1, RGS10, RGS19, RGS9, RHBDF2, RHEBL1, RHOBTB3, RHOH, RHOXF1, RIC3, RIMBP3B, RIN3, RINL, RIPOR2, RLN2, RMI2, RNASEH2B, RNF113A, RNF125, RNF144A, RNF145, RNF157, RNF166, RNF167, RNF213, RNF214, RNF222, ROM1, ROR2, RORA, RORC, RPS6KA1, RTKN2, RTN4R, RUNX3, S100A10, S100A4, S100A5, S100A8, S100A9, S100B, S1PR1, S1PR2, S1PR4, S1PR5, SACK1D, SALL2, SAMD10, SAMD3, SAMD9, SAMD9L, SAMSN1, SARDH, SASH3, SATB1, SBK1, SCLT1, SCML1, SCML4, SCNM1, SDR42E1, SEC14L2, SEC24C, SELENOM, SELENOT, SELL, SELP, SELPLG, SEMA3G, SEMA4D, SEMA6D, SEPTIN1, SEPTIN10, SEPTIN6, SEPTIN9, SERPINE2, SESN1, SET, SETSIP, SFRP5, SFXN1, SGCE, SGO1, SGTB, SH2D1A, SH2D1B, SH2D2A, SH3BP1, SH3KBP1, SHISAL2A, SIGLEC7, SIPA1, SIRAL2, SIRPG, SIT1, SKAP1, SLA, SLA2, SLAMF1, SLAMF6, SLAMF7, SLC12A5, SLC14A1, SLC16A1, SLC16A10, SLC16A11, SLC16A13, SLC1A7, SLC25A20, SLC25A38, SLC25A42, SLC25A45, SLC2A3, SLC35G2, SLC44A3, SLC4A10, SLC7A3, SLC7A6, SLC9B2, SLCO4A1, SLCO4C1, SLFN11, SLFN12L, SLFN13, SLFN5, SMAP2, SMARCA1, SMC1A, SMIM35, SNAI3, SNPH, SNRNP48, SNX20, SOAT2, SOCS1, SOCS3, SP100, SP140, SPAG5, SPATS2L, SPEF2, SPMIP8, SPN, SPNS3, SPOCK2, SPON1, SPON2, SRGN, SRP19, SSBP2, SSBP4, SSTR3, ST6GALNAC1, ST6GALNAC6, STAC, STAM, STAP2, STARD3, STAT1, STAT4, STAT6, STK10, STK17A, STK17B, STK26, STK32B, STK38, STK4, STMN1, STMN3, STXBP6, STYK1, SUGCT, SUMO1, SUN2, SUSD1, SUSD3, SUSD4, SYF2, SYNE2, SYNGR1, SYNGR3, SYNRG, SYT3, SYTL1, SYTL2, SYTL3, TADA3, TAF3, TAFA1, TAGAP, TAP1, TAP2, TAS2R5, TBATA, TBC1D10C, TBC1D25, TBC1D31, TBC1D4, TBX21, TC2N, TCAF2, TCEA3, TCF7, TDG, TDP1, TENT5C, TGFB1, TGFBR3, TGIF1, TGIF2, THEM4, THEM5, THEMIS, TIAM1, TIGIT, TIMD4, TINF2, TIPE2, TJP3, TK1, TKTL1, TLCD3A, TLE2, TLR3, TM4SF19, TMC6, TMC8, TMEM116, TMEM120B, TMEM132C, TMEM156, TMEM171, TMEM204, TMEM229B, TMEM244, TMEM255A, TMEM45B, TMEM71, TMIE, TMIGD2, TMPRSS3, TNF, TNFAIP3, TNFAIP8, TNFRSF14, TNFRSF18, TNFRSF19, TNFRSF1B, TNFRSF25, TNFRSF4, TNFRSF8, TNFRSF9, TNFSF11, TNFSF14, TNFSF4, TNFSF8, TNFSF9, TNIP3, TNNC1, TOGARAM2, TOP2A, TOX, TP53, TPBG, TPD52, TPGS1, TPO, TPST2, TPX2, TRABD2A, TRAF1, TRAF3IP3, TRAF5, TRAPPC10, TRAPPC2, TRAT1, TRIB1, TRIB2, TRIM16, TRIM2, TRIM34, TRIM37, TRIM69, TROAP, TRPV2, TSC22D3, TSEN54, TSHR, TSHZ2, TSPAN15, TSPAN17, TSPAN2, TSPAN32, TSPAN5, TSPAN6, TSPOAP1, TSPYL2, TTC16, TTC24, TTC38, TTC39B, TTC39C, TTK, TUBA1B, TUBB, TUBB2A, TUBB4A, TUFT1, TXK, TXNDC11, TXNIP, TXNRD3, TYMS, TYROBP, UBASH3A, UBD, UBE2C, UBE2F, UBR7, UCP2, UCP3, UHRF1, ULBP2, UNC13D, UNC45B, UPRT, USP13, USP20, USP28, USP44, UTS2, VANGL1, VAV1, VIPR1, VIT, VPREB1, VSIG1, VSTM1, WAS, WDR36, WDR37, WDR89, WIPF1, WNT1, WNT7A, XCL1, XCL2, XKRX, XPNPEP2, XPO4, XRCC4, ZAP70, ZBED2, ZBP1, ZBTB16, ZC2HC1A, ZC3H12D, ZC3HAV1, ZCCHC12, ZCCHC18, ZFP36L2, ZFP37, ZFYVE28, ZGPAT, ZNF101, ZNF169, ZNF239, ZNF276, ZNF319, ZNF331, ZNF365, ZNF549, ZNF563, ZNF578, ZNF600, ZNF683, ZNF699, ZNF707, ZNF80, ZNF821, ZNF831, ZNRF1, ZWINT

Column: JEV2-15-e70353-s005.xlsx-Supplementary_Data_-_Table_ST4-B-cells_1135
Genes (936): ABCB4, ABCB9, ABLIM1, ABO, ACAP2, ACE, ACP5, ACSM1, ACTR3, ADAM19, ADAM28, ADAMTS6, ADD2, ADORA2A, AFAP1L2, AFDN, AFF3, AFMID, AGMAT, AICDA, AIM2, AK8, AKAP19, AKAP6, ALOX5, AMPD1, AMZ1, ANGPT4, ANGPTL6, ANK1, ANKRD13A, ANKRD44, ANO9, ANXA2R, AP1S3, APBB1IP, APBB2, APOBEC3B, APOBEC3D, APOD, APPL1, ARHGAP15, ARHGAP24, ARHGAP25, ARHGAP30, ARHGAP4, ARHGEF18, ARHGEF39, ARL11, ARL14, ARL4D, ARMH1, ARPC3, ARPC4-TTLL3, ARRDC2, ASMT, ASNS, ATG16L2, ATP2A3, ATP6V0C, AURKB, AUTS2, B3GAT1, BACH2, BAIAP3, BANK1, BCAR3, BCAS4, BCL11A, BCL2, BCL2A1, BCL7A, BEND4, BEND5, BEX2, BFSP2, BHLHA15, BHLHE41, BIN1, BIRC3, BLK, BLNK, BRAF, BST1, BTK, BTLA, BTN1A1, BTN2A2, BUB1B, C12orf42, C14orf93, C16orf54, C1orf115, C3orf18, C8orf89, CABYR, CACFD1, CAP1, CAPG, CARD11, CARMIL2, CASP1, CATSPER3, CAV1, CBFA2T3, CBR3, CCDC106, CCDC141, CCDC167, CCDC24, CCL24, CCL3, CCN2, CCR10, CCR6, CCR7, CCR9, CD14, CD163L1, CD180, CD19, CD1A, CD1C, CD1D, CD2, CD200, CD22, CD24, CD27, CD37, CD38, CD40, CD48, CD5, CD52, CD53, CD55, CD69, CD70, CD72, CD74, CD79A, CD79B, CD80, CD81, CD82, CD83, CD84, CD86, CD9, CD93, CDC20, CDC25B, CDCA7L, CDH9, CDHR3, CDK14, CDKN1A, CDKN2A, CELSR1, CENPM, CENPV, CEP70, CEP72, CEPT1, CHAD, CHD7, CHI3L2, CHL1, CHMP7, CIITA, CLCN4, CLEC17A, CLEC20A, CLEC2D, CLECL1, CLIC4, CLMB, CNFN, CNN3, CNPY3, CNR2, CNTNAP2, COBLL1, COCH, COL19A1, COL4A3, COL4A4, CORO1A, CORO2B, CPNE5, CR1, CR2, CRACR2B, CRB3, CRELD2, CRIP2, CSGALNACT1, CSK, CTSH, CXCR4, CXCR5, CXXC5, CXorf38, CYB561A3, CYB5R2, CYCS, CYGB, CYSLTR1, CYTIP, D2HGDH, DAPP1, DBNDD1, DCK, DEFA3, DEGS2, DENND11, DENND1C, DENND4B, DENND5B, DEPDC4, DERL3, DFFB, DIABLO, DIP2C, DIPK1B, DKKL1, DLL3, DMD, DNAAF2, DNAJC5B, DNTT, DOCK2, DOK3, DOK7, DRAM2, DSP, DYNC2I2, DYNLT2, DYNLT2B, E2F5, EAF2, EBF1, EBI3, EDEM1, EDEM2, EFCC1, EHD3, EIF2AK3, ELAPOR2, ELL3, ENO2, ENPP1, EP400, EPHA4, EPSTI1, ESAM, ESPNL, EVI2B, FAABTP, FADS3, FAHD2B, FAM111B, FAM167A, FAM177B, FAM3C, FAM47E, FBXO10, FCER2, FCGR2B, FCHO1, FCHSD2, FCMR, FCRL1, FCRL2, FCRL3, FCRL4, FCRL5, FCRLA, FFAR1, FGD2, FGFBP3, FKBP11, FLI1, FLVCR2, FMNL1, FNDC11, FOXP1, FRK, FRMD4A, FUT8, FXYD1, FXYD7, GABRG2, GALNTL6, GALR2, GAPT, GATAD2A, GATM, GCK, GCOM1, GCSAM, GGA2, GH1, GLYATL1B, GM2A, GMIP, GNG3, GNG7, GNG8, GPM6A, GPR132, GPR15, GPR17, GPR174, GPR18, GPR25, GPR55, GPRC5D, GPSM3, GPT2, GRAMD1C, GRAP, GRAPL, GRB2, GRK3, GSDME, GTF2IRD2B, GUCY2C, GYPE, GZMA, GZMB, H1-5, H2AC11, H2AC12, H3C7, H4C13, H4C4, HABP4, HCLS1, HDAC1, HDAC9, HDGFL2, HHAT, HHEX, HIP1R, HLA-DMA, HLA-DMB, HLA-DOA, HLA-DOB, HLA-DPA1, HLA-DPB1, HLA-DQA1, HLA-DQB1, HLA-DQB2, HLA-DRA, HLA-DRB1, HLA-DRB5, HMGA1, HMGN4, HPS3, HRK, HS3ST1, HSD17B14, HSF5, HSH2D, HSPA12A, HTR3A, HTRA2, HVCN1, ICAM3, ICOSLG, ID3, IFIT3, IFNA10, IFNA6, IFNLR1, IFT57, IGF1, IGLL1, IGLL5, IKZF1, IKZF3, IL12A, IL16, IL17F, IL21R, IL22, IL23A, IL24, IL27RA, IL2RA, IL2RG, IL4R, IL5, IL6, IL7, IL9R, ILDR1, INKA1, INPP5D, IRAG2, IRF4, IRF5, IRF8, ISYNA1, ITGA4, ITGB7, ITPR1, JADE3, JAK3, JAM3, JCHAIN, JDP2, JSRP1, JUP, KANK1, KBTBD8, KCNA3, KCNG1, KCNG2, KCNH8, KCNIP2, KCNK7, KCNN3, KDF1, KDM4B, KHDRBS2, KICS2, KIF18A, KLF2, KLF4, KLHDC7B, KLHL14, KLHL32, KLHL6, KLK1, KMO, KREMEN2, KRTAP4-11, KRTAP4-12, KRTCAP3, KYNU, LAIR1, LAPTM5, LARGE1, LARGE2, LAT2, LAX1, LBH, LCN10, LCN8, LGALS9, LILRB1, LIMD2, LIME1, LIMS2, LIX1, LMBRD1, LOC102723407, LPAR5, LPXN, LRIF1, LRRC75A, LSM10, LTA, LTB, LTBP3, LY6D, LY86, LY9, LYL1, LYN, LYSMD2, MACROD2, MADCAM1, MAGED4B, MAJIN, MAN1A1, MANBA, MANEA, MAP3K1, MAP3K7CL, MAP4K1, MAPK8IP3, MARCHF1, MARCHF3, MARCHF9, MAS1, MAST1, MATN1, MBD4, MBL2, MCOLN2, MDK, MEF2C, MEI1, MEIG1, MEP1A, METTL8, MGAT2, MICAL3, MIOS, MITF, MME, MMP12, MOB3B, MOXD1, MROH7, MS4A1, MS4A4A, MSC, MSH5, MT1F, MTSS1, MVP, MXD3, MYBL2, MYL2, MYL6B, MYO15B, MYO7B, MYZAP, MZB1, N4BP3, NAAA, NAPSA, NBPF15, NBPF26, NCF1, NCF4, NCKAP1L, NCOA3, NCR3, NDC80, NEIL1, NFATC1, NFKBID, NIBAN3, NIPA2, NIPAL4, NKX2-3, NKX6-3, NLRC3, NMBR, NOP53, NOTCH2NLA, NPIPA9, NPIPB12, NPIPB15, NR4A2, NRROS, NT5E, NTNG1, NUB1, NUP62CL, OGFR, OR13A1, OR5H14, ORAI2, OSBPL10, OSBPL7, OSGEP, OSTN, OVCA2, P2RX5, P2RY10, P2RY14, P2RY8, PACS1, PALM2AKAP2, PARM1, PARP12, PARP15, PARVG, PATL2, PAWR, PAX5, PAX7, PCBP4, PCDH9, PCDHGA12, PCSK7, PDCD1, PDE2A, PDE4B, PDE7B, PDK1, PDLIM1, PGGT1B, PHACTR1, PHETA1, PIAS1, PIGB, PIK3AP1, PIK3C2B, PIK3CG, PIKFYVE, PIM2, PKHD1L1, PKIG, PLA2G2D, PLA2G4B, PLA2G4C, PLAAT2, PLD6, PLEKHA1, PLEKHA2, PLEKHF2, PLEKHG1, PLEKHG7, PLPP3, PLPP5, PMCH, PMEPA1, PNOC, PNPLA7, POC1B-GALNT4, POF1B, POLD4, POLH, POLR1H, POU2AF1, POU2F2, PPFIBP1, PPIAL4C, PPIB, PPIL6, PPP1R14A, PPP1R2C, PPP1R9B, PRDM1, PRDM2, PRDM4, PRICKLE1, PRICKLE4, PRKCB, PRKD2, PRR3, PRSS16, PRXL2B, PSG2, PSMB10, PTDSS1, PTPN22, PTPN6, PTPN7, PTPRC, PTPRCAP, PTPRK, PVRIG, PWWP3A, PXDC1, PXK, PYCR1, PYCR3, QRSL1, QSOX2, RAB30, RABEP2, RAC2, RAD54B, RADX, RALGPS1, RALGPS2, RAP1A, RASAL3, RASGEF1B, RASGRP2, RASGRP3, RASSF6, RBBP5, RBM38, RCSD1, REN, RESF1, RFX5, RGMB, RGS13, RGS19, RHBDD1, RHBDF2, RHOH, RHOQ, RIC1, RIC3, RILPL2, RIPOR1, RIPOR2, RLN2, RMI2, RNASE6, RNASEH2B, RNF145, RNF41, RNGTT, RP9, RPS4Y2, RRAS2, RTEL1, RUBCNL, S1PR4, SACK1D, SAMD10, SASH3, SCIMP, SCN3A, SDC1, SDR16C5, SDR42E1, SEC61A1, SECTM1, SEL1L3, SELENOM, SELL, SEMA4B, SEMA6D, SEPTIN1, SEPTIN6, SERHL2, SESN1, SETBP1, SF1, SGCA, SGCE, SGO1, SGPP1, SH2B2, SH3TC1, SHISAL2A, SIDT1, SIGLEC10, SIGLEC15, SIGLEC6, SIK1, SIT1, SKAP2, SLAMF1, SLAMF6, SLAMF7, SLC12A1, SLC12A6, SLC15A3, SLC16A11, SLC16A4, SLC17A9, SLC25A42, SLC26A4, SLC2A5, SLC38A11, SLC40A1, SLC9B2, SMAP2, SMARCB1, SMCHD1, SNED1, SNTA1, SNX10, SNX2, SNX20, SNX22, SNX25, SNX29, SOBP, SOST, SOWAHD, SOX5, SP100, SP110, SP140, SPACA3, SPAG4, SPATS2, SPCS3, SPIB, SPN, SPRY1, SRSF1, SSPN, SSR4, ST6GALNAC4, STAG3, STAMBPL1, STAP1, STEAP1B, STK17B, STK33, STK4, STX7, SULT1A4, SUSD3, SWAP70, SYBU, SYK, SYN3, SYNGR3, SYNPO, SYT1, SYT17, SYVN1, TAF1A, TAGAP, TAL2, TAMALIN, TARS3, TAS1R3, TBC1D10C, TBC1D22A, TBC1D9, TBXA2R, TCF4, TCL1A, TCL1B, TEAD2, TENT5C, TEP1, TEX9, TFEB, TFEC, TGIF2, TGM5, THRB, TLDC2, TLE2, TLR1, TLR10, TLR6, TLR7, TLR9, TMC8, TMED8, TMEM121, TMEM131L, TMEM154, TMEM156, TMEM243, TMT1A, TMT1B, TNF, TNFRSF13B, TNFRSF13C, TNFRSF17, TNFRSF9, TNFSF4, TNFSF8, TNFSF9, TNS3, TOP6BL, TPD52, TPGS1, TPK1, TPTEP2-CSNK1E, TRAF3IP3, TRAF4, TRAF5, TREML2, TRIB2, TRIM14, TRIM22, TRIM34, TRIM38, TRMT1, TSC22D3, TSHR, TSPAN13, TSPAN3, TSPAN33, TSPAN5, TTC24, TUBB2A, TUBB3, TUBB4A, TUBB6, TXLNB, TXNDC11, TXNDC5, UBE2E2, UBP1, UGT1A8, UGT2B17, UGT8, USF1, USP44, USP6NL, UTS2B, UVRAG, VASP, VAV1, VAV2, VHL, VIP, VPREB1, VPREB3, WAS, WASF1, WDFY4, WDR90, WNT10A, WNT16, XKRX, YBX3, ZBED2, ZBED5, ZBP1, ZBTB16, ZBTB32, ZC3H12D, ZCCHC7, ZDHHC19, ZFYVE28, ZNF107, ZNF141, ZNF165, ZNF215, ZNF239, ZNF285, ZNF286A, ZNF296, ZNF300, ZNF318, ZNF331, ZNF45, ZNF532, ZNF549, ZNF563, ZNF586, ZNF595, ZNF608, ZNF627, ZNF66, ZNF667, ZNF711, ZNF821, ZNF860, ZNF92, ZXDA

Column: JEV2-15-e70353-s005.xlsx-Supplementary_Data_-_Table_ST4-Endothelial_cells_714
Genes (710): A2M, ABCG2, ABLIM3, ACE, ACKR1, ACKR3, ACKR5, ACSL5, ACVRL1, ADAM15, ADAMTS1, ADAMTS4, ADAMTS9, ADAMTSL2, ADCY4, ADGRF5, ADGRG1, ADGRG3, ADGRG6, ADGRL4, ADH7, ADIPOQ, ADIRF, ADM5, ADORA2A, ADRA1D, AFAP1L1, AKAP12, ALCAM, AMIGO2, ANGPT2, ANGPTL2, ANKRD29, ANO2, ANXA2R, APH1B, APLN, APLNR, APOL3, APOLD1, APP, AQP1, AQP7, ARAP3, ARHGAP23, ARHGAP29, ARHGAP31, ARHGEF15, ARL4D, ART4, ASAP1, ATL2, ATOH8, ATP2A3, ATP2B4, AVPR2, BAALC, BACE2, BCL6B, BCL7C, BDKRB2, BDP1, BIRC2, BMP2, BMP4, BMP6, BMPR2, BMX, BST2, BTNL9, C1QTNF1, C1QTNF5, C1QTNF9, C1QTNF9B, C1orf54, C20orf204, C2CD4B, C2CD4C, C7, CALCRL, CALHM5, CARD10, CARD6, CARD8, CASKIN2, CASZ1, CAV1, CAVIN1, CAVIN2, CBX2, CCDC178, CCDC85A, CCL14, CCL19, CCL21, CCL23, CCM2L, CCN2, CCN3, CCRL2, CD109, CD200, CD300LG, CD320, CD34, CD36, CD46, CD55, CD82, CD9, CD93, CDC37, CDH24, CDH5, CDK17, CDKN1C, CEP68, CETP, CFI, CHST1, CHST12, CHSY1, CLDN5, CLEC14A, CLEC1A, CLEC1B, CLEC3B, CLEC4G, CLEC4M, CLIC2, CLIC4, CMKLR1, CNRIP1, COL15A1, COL4A1, COL4A2, COL4A3, COL4A4, CORT, CPLX1, CPNE2, CPNE8, CPQ, CRACDL, CRACR2B, CRHBP, CRIP2, CRYBG3, CSF3, CT45A3, CTHRC1, CTTNBP2NL, CX3CL1, CXCL1, CYB5R5, CYP1A1, CYP1B1, CYTL1, CYYR1, DCHS1, DENND5B, DHH, DIO3, DIPK1B, DIPK2B, DLL4, DNASE1L3, DOC2B, DOCK4, DOCK6, DPP4, DTX3L, DYNLT2, DYSF, EBF3, ECE1, ECSCR, EDDM13, EDNRB, EFCAB14, EFCC1, EFNB2, EGFL7, EGLN1, EHD3, EHD4, EIF2AK2, ELAPOR2, ELFN1, ELK3, EMCN, EMILIN1, EMP1, ENG, ENPP4, EPAS1, EPB41L4A, EPHX2, ERG, ESAM, ESM1, ETS1, EXOC3L1, EXOC3L2, F2R, F8, FABP4, FABP9, FADS3, FAM107A, FAM110D, FAM124B, FAM167B, FAM241A, FAM43A, FAS, FAT4, FBXO31, FCN2, FCN3, FGD5, FHL2, FHL5, FKBP1A, FKBP7, FLI1, FLOT1, FLT1, FLT4, FMNL3, FMO2, FOXC1, FOXC2, FOXF1, FOXF2, FOXL2, FOXQ1, FRMD3, FUT1, FZD4, FZD6, GALNT15, GARRE1, GASK1B, GBP4, GBP7, GCOM1, GFAP, GFOD1, GFRAL, GGT5, GGTA1, GIMAP1, GIMAP4, GIMAP5, GIMAP6, GIMAP7, GIMAP8, GIPC3, GJA4, GJA5, GJC2, GNG11, GP1BB, GPER1, GPIHBP1, GPM6A, GPR146, GPR160, GPR37L1, GPR4, GRAP, GRAPL, GRB10, GRPEL2, GXYLT2, H3-5, HDAC7, HDGFL3, HEG1, HEXIM1, HEY1, HEY2, HFE, HHEX, HIF3A, HIPK3, HLA-E, HLX, HMCN1, HMOX1, HOXD1, HOXD10, HOXD3, HOXD4, HOXD9, HSPA12B, HSPG2, HTR2B, HYAL2, ICAM1, ICAM2, ID1, ID3, IFI16, IFI27, IFI44, IFI44L, IFIT1, IFIT3, IFIT5, IFITM1, IFITM3, IGFBP4, IGFBP7, IL18BP, IL1A, IL33, IL3RA, IL6, INKA1, INMT, INSYN2A, IPO11, IRX3, ITGA1, ITGA10, ITGA5, ITGA9, ITGB3, ITGB4, ITGBL1, ITM2A, JAG2, JAM2, JCAD, KANK3, KAZALD1, KCNJ8, KCTD12, KCTD17, KDR, KIF25, KIF26A, KL, KLF2, KLF8, KLHL5, KLK1, KLK10, KLK8, KRT27, KRTAP4-11, LAMB2, LAP3, LAYN, LBR, LCN6, LDB2, LEF1, LEPR, LEPROT, LHX6, LIFR, LIMS2, LMCD1, LMO2, LOX, LOXL2, LRATD2, LRRC15, LRRC32, LRRC55, LRRC70, LRRC8C, LTC4S, LY6H, LYVE1, MADCAM1, MALL, MAML1, MAP3K6, MAPK11, MAPK12, MARVELD1, MCAM, MCF2L, MCTP1, MDFIC, MECOM, MEF2C, MEGF6, MEOX1, MEOX2, MFNG, MFSD2A, MGLL, MGP, MICAL2, MIER2, MLKL, MMRN1, MMRN2, MON1B, MPZL2, MRTFB, MT2A, MTUS1, MX1, MYCT1, MYF6, MYLK, MYMX, MYO1B, NDST1, NES, NEURL1B, NHERF2, NID2, NINJ2, NKX2-3, NOD1, NOS3, NOSTRIN, NOTCH1, NOTCH4, NOVA2, NPDC1, NPIPA7, NPR1, NR1D1, NR5A2, NRN1, NRP1, NRP2, NTAN1, NTN1, NUAK1, NUDT10, NXN, NYNRIN, OAS2, OAS3, OIT3, OLFML2A, OR2A4, OR52N5, P3H3, PALD1, PALMD, PARD6G, PARP9, PCDH12, PCDH17, PCDHB10, PCDHGA12, PCGF2, PCOLCE2, PDCL, PDE2A, PDE3A, PDGFB, PDIA5, PDPN, PEA15, PEAR1, PECAM1, PER3, PGM5, PI16, PIEZO1, PIK3R3, PITPNC1, PKHD1L1, PKN3, PLA1A, PLAC8, PLEC, PLEKHG1, PLEKHG5, PLPP1, PLS3, PLSCR1, PLSCR4, PLVAP, PLXND1, PML, PNMT, PODXL, POSTN, PPARD, PPFIBP1, PPM1F, PPP1R3D, PRCP, PREX2, PRKCH, PRKD2, PRND, PROCR, PROKR1, PROX1, PRR29, PRSS23, PRX, PRXL2B, PTGDR2, PTGDS, PTGIS, PTPN12, PTPN14, PTPRB, PTPRJ, PWWP3B, PXDN, QRFPR, RAB13, RADIL, RAMP2, RAMP3, RAPGEF3, RAPGEF4, RAPGEF5, RASGRF2, RASGRP3, RASIP1, RASSF9, RBMS2, RBP7, RFLNB, RGCC, RGL2, RGS3, RGS5, RHOJ, RIGI, RIPOR1, RNASE1, RNASEL, RND1, ROBO4, RPRM, RRAS, RSPO3, S100A10, S100A13, S1PR1, SAMD9L, SCARF1, SCN11A, SCN3B, SCN4A, SEC14L1, SELE, SELP, SEMA3D, SEMA3F, SEMA3G, SEMA6B, SEMA7A, SERPINE1, SGK1, SH2B3, SH2D3C, SHANK3, SHC1, SHE, SHOC1, SHOX, SHROOM4, SLC13A4, SLC16A14, SLC19A1, SLC23A2, SLC27A3, SLC2A1, SLC2A3, SLC35G2, SLC38A3, SLC38A5, SLC41A3, SLC45A1, SLC7A5, SLCO1C1, SLCO2A1, SLFN11, SMAD1, SMAD6, SMAGP, SMIM10, SMOC1, SNAI1, SNCG, SNRK, SOCS2, SOCS3, SOD3, SOX17, SOX18, SOX7, SPAAR, SPARC, SPARCL1, SPNS2, SPRY1, SPRY4, SPTBN1, SRGN, SRPX, SSH1, ST6GALNAC3, ST8SIA6, STAB1, STAB2, STARD8, STC1, STEAP4, STOM, STXBP6, SULF1, SULT1A1, SULT1C4, SWAP70, SYNPO, SYT15, TACC1, TAL1, TAMALIN, TAOK2, TAS2R13, TAS2R30, TAS2R31, TBCD, TBX1, TBXA2R, TCF15, TCF4, TEK, TEP1, TGFBR2, TGFBRAP1, THBD, THSD1, THSD7A, TIE1, TIMP3, TIMP4, TINAGL1, TLL1, TM4SF1, TM4SF18, TMEM100, TMEM109, TMEM184B, TMEM204, TMEM255B, TMEM70, TMEM88, TMTC1, TMTC2, TNFRSF10A, TNFRSF10C, TNFRSF10D, TNFRSF19, TNFRSF1B, TNFRSF21, TNFRSF4, TNMD, TNS2, TPO, TRAPPC3L, TRARG1, TRIB2, TRIM47, TRIM5, TSPAN11, TSPAN13, TSPAN18, TSPAN7, TSPAN8, TUT1, UACA, UBTD1, ULBP2, USHBP1, UTRN, VAMP5, VAT1, VCAM1, VEGFC, VGLL4, VWA1, VWF, WARS1, WBP1L, WFDC1, WT1, WWC3, WWTR1, XAF1, XDH, YES1, ZBTB46, ZIC3, ZNF205, ZNF366, ZNF449, ZNF71, ZNF792, ZNFX1
